Source: Rummagene, which extracts columns of genes from supplementary tables. Genes are given as human symbols even where the study used another organism, and not in the table's order.

Genes (471): HECTD1, NCOA7, FRMD4A, MGAT2, CNOT11, SLC8A1, PRRC2C, TRMT5, MTOR, PCSK2, TSC1, RMC1, PRMT8, TUBG1, AHDC1, ZNF133, EPHA7, BCAR3, PDE4A, CREBBP, TNS1, FNBP4, UNC5A, NAMPT, PABPC4, ADCY9, NOTCH2, BRD1, MDGA1, PSME4, ADGRF5, HTT, G3BP1, NCOA3, ADGRL2, NCOA5, ATP8A1, PTBP2, LCOR, NOS1, HECW2, APC, EIF3D, LPCAT3, PTPRZ1, KIF2A, MYO9B, PRRC2B, PLXNA2, PAPOLG, CUL9, PTEN, TLN2, NAV3, PDGFRB, YLPM1, GABRB3, EWSR1, GGT7, KIF5A, DHX8, PIK3R2, ZDHHC8, KCNA6, SCN3A, ERBIN, NKAPD1, ARHGAP31, RPL3, PDZD2, DAPK1, GET4, BRSK1, ABCF2, FAM131B, DOCK11, IPO8, INF2, FCHO1, QRICH1, DNAJC3, TOP2A, DIP2B, ECPAS, ATAD2B, TDRD1, COL4A6, MYT1, ADAMTS19, PSIP1, PHKA2, PKN2, TRIM9, TSC2, STK38L, ARHGAP29, ZNFX1, ZNRF3, CKAP5, FKBP8, NDC1, EXOC5, ARAP3, E2F8, SUGT1, MEGF10, PTPRU, AKT1, STXBP5, ANKFY1, TIAM1, CALD1, SLIT3, DEF6, TASOR2, VCL, ZYG11B, ACACA, FOXJ3, NFKB1, SNX6, BIRC6, DIP2C, COL3A1, ACAN, CHD5, NF1, KMT2B, ARHGEF3, RHOT1, JAG1, CRTC2, ZC3H13, ANKRD12, LAMP1, KLC2, UBE4B, KALRN, EPHB1, DTX3, TANC2, CTDSP1, HINFP, SAE1, ATP2C1, THRB, ARID4A, USP24, MAP3K13, SEMA3A, CCNJ, PKNOX2, PLCG2, RC3H1, PPP2R3A, NRG1, ATXN2, MARF1, NAPB, FLNC, DAAM2, SEMA4D, VPS13D, PIK3C2B, SPEG, RASGRF1, KDM3A, HECTD4, CASC3, LRP1, ETAA1, NCOA6, FOSL2, SMURF2, KSR2, OXSR1, IBTK, POLR2B, LPGAT1, PLXNA3, EML1, PLRG1, ACTN2, MBNL2, PIK3CA, CD72, ADAMTS2, STIMATE, IL2RB, TBK1, KIF21B, CLSPN, ATP11B, PRKAR2B, CSTF3, SMARCA2, B4GALT5, NSD2, MYO5A, LTBP4, TLE3, NNT, RBFOX2, CCDC6, PKM, NUP214, CSMD3, SSH1, BAZ2B, CADM1, USP33, SRSF6, GRIA4, SENP5, TRIO, PIKFYVE, CUL1, PNPT1, KIF4A, CEP350, RAB11FIP3, ADGRA3, INCENP, ZZEF1, LEO1, SCN1A, KANSL1, AQR, USP8, GGNBP2, USP7, ZNF592, TRPC4, AKAP6, NCKAP1L, NTRK2, GLUL, DMTF1, CHD4, ITCH, DSCAM, PKD1, RIF1, SMARCAD1, TDRD5, MBD6, IQGAP1, INTS3, DOCK2, REV3L, NELL2, FAT4, GANAB, ADAR, COL1A1, SLC30A10, YEATS2, SGK1, INO80B, GRIA1, DCHS1, NUP205, RNF40, PAPPA, DNAJC2, BRD2, JAK2, SPAG9, CSNK2A2, NEGR1, RALGPS2, EP400, ADD3, NFATC1, CSF1, HIP1, MAP1B, EVI5L, ZNF292, ASTN2, CNKSR2, COL11A2, NFATC4, DLC1, SLC38A2, PRRC2A, SLC12A6, TRMT1L, SVIL, DIDO1, UBAP2, GRM3, UBN2, USP25, EHMT1, NPLOC4, RAP1GAP, TTC17, KLHL18, ZBTB7C, COPA, POLR1B, KIF23, ANKRD50, PCNX1, RBM15B, CDC42BPA, IGF2R, FMNL2, ATRNL1, EPAS1, DSP, RANBP2, ATF7IP, SPTBN2, TCF7L2, ALCAM, CDC23, ZBED4, GRID1, PTPN12, RORC, DMXL2, NUP188, RAB3GAP2, SIAH1, BSN, CA10, GRIN2B, KDM2A, DLG1, DOCK4, NOL6, POGZ, PTK2B, IWS1, KAT2B, WDFY3, INTS13, STAT4, F9, CHD9, SH2B1, GCN1, GIGYF1, ATP11A, XPNPEP1, ELOVL5, DOP1A, GTF3C1, KHDRBS1, FZD4, CLOCK, REL, ARHGAP5, PSD, SCAF11, AP2M1, AGAP2, NFATC3, CCAR2, ZNF618, CACNA1B, SCN5A, LGR4, KMT2E, CDC16, EPB41L4B, MYOCD, PRDM14, VCAN, HYCC2, SCN2A, MACF1, CPNE6, ADAM23, SEMA6D, PSMD6, DDI2, RC3H2, DNAJB6, MID2, CLK3, SNX27, INTS2, PRICKLE2, ELMO1, GRIP1, MPHOSPH8, CHUK, PKD2, PCDH9, KDM1A, MALT1, MAP3K4, AKAP8, HUNK, DST, ING3, HERPUD2, SEC61A2, MDN1, RAP1GAP2, REV1, DCLK1, NADK2, DGKD, INTS8, WDR37, BMS1, NSUN2, CHAF1A, UGCG, DPP10, ZMYM2, FMNL1, WDR33, ADNP, PRPF8, RBM26, MYCBP2, PLCB3, IPO11, SART1, MEPCE, ZC3H6, COL4A5, KCNQ5, CAMSAP2, JMY, PHLPP1, UNC79, MYH10, CACNA1A, TPX2, GRM1, ZBTB21, MAP4K5, ADGRB3, SSRP1, MGAT5, SMG1, RTF1, LAMC1, SMC1B, FRY, LRP12, SEMA3F, ADCK5, DGKZ, TRAPPC8, WWP1, SH3RF3, FHOD3, ATG13, PTPRM, MTMR4, PIK3CB, CFH, CDKN2AIP, MON2, COPB2, GLG1, WBP1L, SRPK2, EPS15L1, LRRC25, UBN1, ARFGEF1, PLCB1, PHF3
Column: NIHMS845776-supplement-8.xlsx-variants-GENE_NAME

Genes (1165): TMEM125, CDH20, DFFB, SPARCL1, LRP1B, PSMB1, ABCB6, RRAGA, JAG1, USP46, ACSL1, CYP26C1, IPMK, AFF2, MARCHF5, B3GALT5, HCAR3, FAN1, OPTN, SULT4A1, TLE5, TGFBR3, POLR2M, SFXN5, ABAT, MYRF, BRD4, CEP95, ARHGEF5, FGF12, AFM, MUC16, CD1C, H2BC3, NOX1, SETBP1, CEP250, ARPC2, ATP2A2, MPZL3, ITGA4, SYT3, ZNF646, MREG, SLC12A5, POLL, LRAT, PDE3B, KIF5A, CTNNBIP1, USP44, ZNF346, MAGEE1, USH1C, NCOR1, NOL9, C12orf56, HOXA10, DST, BRINP3, ASH1L, PFKP, TLK2, NOX5, WIPI2, OR1L3, MROH7, RPTN, DDX10, ALS2CL, DPYD, GPR156, LRPPRC, OBI1, NEK10, DPH6, MAGEF1, TM2D2, TOB2, LMF2, FAM124B, HSD3B2, ZNF184, ZNF521, ERBB3, SRRM2, GET3, ANKRD50, ZNF536, LGALS4, ZNF174, TFIP11, PSME1, FOXM1, ATRX, CAPG, COL6A6, GUCY1A1, ZBTB17, EHBP1, SPATA4, ELAPOR1, PPP1R12A, ATRNL1, GPN3, ESAM, KLF4, MYOM2, NOP2, MAP3K19, MAP2K7, TWF2, FGFR4, C1GALT1, RPUSD4, TRIM47, PAFAH1B2, ERBB2, LMBRD2, GJA10, SCUBE1, OR10H5, MLF1, SMC2, SBNO2, TMPRSS2, USP34, WDFY4, SMPD4, KIAA1549, SIRT2, ADAM32, LIMS2, LRP2, RREB1, PLEKHO2, RORA, DGUOK, TRIM5, HDDC3, CTBP2, PPWD1, RRAD, SAMD11, SIPA1L1, NAA15, RIPOR3, VPS50, OR9K2, ZNF268, MIGA1, KANSL1, IL2RB, SMG6, PHRF1, PGBD3, FABP2, EML3, ZNF292, KRT1, OPHN1, KDM3A, RBM27, OGFRL1, PDE4DIP, XPO6, FKBP8, CIT, BCL3, STK32A, CASP9, DTNA, CATSPERG, SOS1, MYH9, AAAS, TOM1, CADPS, FOXK2, NDUFA13, ZC3H12C, PCDHGA2, ALPL, PORCN, RIC8A, GTPBP4, NFXL1, ALDH18A1, TAX1BP1, SPATA2, TBC1D4, CRB2, ASPHD1, FGFR2, PXDN, EML6, MLH1, ANKAR, SERPINA3, QTMAN, MARCHF2, MYOG, DGCR2, CNBD2, NFATC2, PLCZ1, TRIM3, GATA6, CAD, MAK16, KAT6B, PTPRU, TMEM31, CCDC9B, DOCK4, TTN, RFWD3, RUMY1, BCL2L11, GNE, PTGFRN, DDX51, BACH2, CACNA2D4, RARS2, AHCY, FBXO10, ARHGEF11, CARS2, ZNF607, CORIN, HEPACAM, TENT5A, MAML2, MYO1G, PCNX2, MOV10L1, BTBD8, ACSM5, GRINA, RRM1, LIG3, TFDP1, VPS13C, RNF141, DOK4, IQCB1, NCAPD3, PHIP, COPG2, ANKRD18A, ASTN2, ZNF704, FBN1, CNKSR3, DCXR, PIK3C2G, MPI, VIPR2, CHST9, DVL3, RPL10, TIPARP, LVRN, SPPL2C, LAMA1, UACA, FA2H, HMCN1, ZFP62, NPHP3, SDK1, CLDND1, DNAH10, PIAS1, MBOAT2, LZTR1, KMT2C, ARID1B, CHMP7, VWA5B1, TPTE, RAD9A, PSG2, AQP12A, IARS1, PCDHGA12, TBL3, NHERF4, SART1, FBN2, ASIC4, FLII, NUP62, ANK3, MRM2, RNF38, SIX4, AKT1S1, WDR45B, KDM6B, PLBD2, EPHA1, GGA3, LONRF1, GEMIN4, HIVEP2, EIF5B, GPRC5C, HAS3, LIFR, C22orf39, BRF1, NGFR, ITSN2, INPP4B, CPSF1, ANO10, PRKCH, TFE3, TMEM54, KMT5B, PDLIM4, ZNF34, EIF4E2, RAVER1, UBR3, WDR7, DAPK3, CTNNA1, ALDOB, DSE, HIRA, KCNQ1, SNX13, RNF14, ZDHHC16, HECTD1, BARHL2, BCL9L, ADH1B, GPR151, PHF8, TRPC5, UCHL3, DLC1, CBY1, GLIS3, KAT6A, IL36R, SEPTIN3, SNRNP35, POLR2F, QTRT1, PAF1, DENND2B, AFTPH, LARP4, INPP5D, ZNF683, TMEM63A, VANGL1, CYP4F11, UVSSA, MYO7A, PCDHA10, MEA1, KDM5A, PCDHA3, NOS3, RGPD4, MASTL, BORCS8, MAP2, ANGEL1, BAG4, EQTN, NCOA1, TLN1, UBR5, PIGM, PHETA2, LRRC45, MYBPC2, CAND1, CTNND1, EPYC, MORN5, ASCL3, RIMS3, ANKS1B, ALS2, CBX8, ABCA13, FEM1A, STAB1, PLEKHM1, CDKN3, RPL15, KCNJ11, COLGALT1, PTPRZ1, ATCAY, AHR, HAUS3, PLEC, SH3TC2, PRODH, ZNF224, BTN3A3, SF3B1, SMARCC1, GALNT11, HDAC7, CLPB, CEP170, NLRC3, ZFYVE1, ZBTB46, CERT1, ZNF576, CREBRF, IFITM2, ATF6B, NAA16, PAFAH1B3, BCL9, ALPG, CPT2, GPR20, SCN10A, ZC3HAV1, PLEKHA5, ITPRID1, CREB5, ABCA7, APOBEC3C, GANAB, LAMA3, STXBP5, NUDC, RMC1, EMC1, MUC4, SPATA9, GAD1, FRMD3, MED13L, IFNA4, HID1, CNKSR1, SLC6A9, TRIM37, WDR86, PDZRN4, GPT2, FCSK, MIPEP, RDH5, COPG1, RALGDS, PLA2G4B, CHD4, FCHO1, LNX1, IGF1R, TTLL5, PRKD3, GARIN3, TSC1, HIP1, SCN4B, KDM4E, CKAP2, GPATCH1, DEF8, PCBP2, TSHZ1, KPNA1, ZSCAN12, ARMCX5, CNDP1, LYST, DNM1L, ABHD12B, MAPK8IP3, APLP1, EFR3A, CYP2J2, ZNF675, CSF1, CFAP65, MMP25, ATAD3B, OTOA, PMS2, NF1, ZNF79, ALPK2, DZANK1, FKBP9, BAZ1B, BPTF, TNXB, EXOC4, GNA15, ZNF544, NTM, RNF20, RNF44, FAM174B, CDC42EP3, ACTB, ZNF707, GZF1, TOP1MT, CEP85, CLVS1, FLT4, IGF2BP2, SNAI3, CDKL2, CNTN6, ZNF623, INTS2, AFG2A, SACK1G, SEL1L2, DENND2A, GPSM2, CYFIP1, PLCL2, BCAP29, HSP90B1, MAN2A2, RUFY2, RPS6KA1, KCNH6, ZNF500, CLSTN3, COPB2, SLC24A4, THBS2, NEB, PRKCSH, DMXL1, IGSF21, NALCN, WDR6, PRP4K, DNAJB1, CCDC57, UMODL1, RC3H2, GTF2IRD1, RLBP1, RPS6KA2, UNC79, SIGLEC5, GRAMD4, FAM171B, PTPRD, COL4A1, KNDC1, ZNF326, RS1, EIF4A2, DGKA, INTS13, NFKB1, AKAP6, RBFOX2, DDO, NRG3, KCNQ2, MGA, CA13, SVEP1, SMCR8, TM4SF20, KCNH5, HIP1R, CCDC171, ADGRV1, UNC13C, NLRP7, APOBEC3G, SCAF11, PRDM1, CAPN9, WDR37, PAPSS1, DCLRE1C, CELSR3, DSC1, CDADC1, PAPLN, INTS14, TRMT9B, SNX14, CDKN1A, CACNA1H, LPA, LDLR, DDX60, ENPP5, RYR2, NOTCH1, PSEN2, GIT1, COL15A1, FLNC, FADS3, SLC27A1, SMAD4, TLK1, KIAA1217, NUCB1, CYP3A4, LIPJ, MYO16, SLC22A1, ADGRL3, SLC22A10, GAN, PCDH1, SPATA31A1, TRIM62, ITGB7, RAB10, MYOM1, SNAPC5, WSB1, EXOC1, ETS1, DNAJC5B, NISCH, MALSU1, ZNF248, ZSWIM6, ZHX1, HSP90AA1, PES1, CFAP276, PFAS, PCDH7, LARS2, RGS20, ATIC, GARNL3, FMN1, TAF1L, PRKG2, OSBPL9, PRSS27, TAF4, AK5, EIF3H, SGK3, KLF2, NCKAP5, BLTP2, TRIM58, ATM, SBF1, TNFRSF10B, BEND3, NRROS, CBLC, COL20A1, SLIT3, OR2B2, SLC30A4, RAPGEF6, FREM2, ARFGEF2, KIF14, MEIS2, ADAMTS2, PLEKHG2, TRIM41, POGZ, AGTR2, PDK1, ANGPTL5, KHDC1L, PIK3CD, HYAL4, CCNB2, TMEM18, IL11, NFKBIB, SESTD1, PHLDB2, KIF1A, TRIM28, ABCA8, ARHGDIA, LOXL2, DYNC2H1, TMEM200A, MUC2, SLC38A1, MYH6, LRRC7, GCNT3, AGAP4, PKN3, ITPR3, MYL2, STAG2, TMEM145, LAMP5, FAM217B, PCDHGA11, ACAN, ZDHHC18, ELAC2, ASAP3, ANXA6, IGDCC4, BICD1, ZNF221, LMAN1, NARS1, AP3B1, UROD, KIF5C, COX18, PIK3R4, PKP2, PAX4, PPIL2, UBE2R2, ARHGEF4, AKAP12, DNAH17, SYNM, JAG2, HLTF, PLVAP, ADAMTSL2, CABIN1, WWC2, FERRY3, ALAS1, SLCO1B3, PKHD1, MIB2, COL7A1, OMA1, UBE2H, EPPK1, JMJD1C, CNTF, CLTCL1, SSC5D, TNS1, STK38L, BRWD3, CUL3, CATSPERT, SEMA3A, TRPS1, NUP155, SUPT5H, CCDC13, CEMIP2, HHIPL2, LMTK2, KCNJ16, USP4, SYT15, SPG7, IL11RA, COPA, TSEN2, TNFAIP1, SLC2A10, PIWIL1, DHX38, COL4A2, ABI1, SLF2, SERHL2, UFL1, EPB41L4A, TUBA1C, SBSPON, NCKAP1, WASHC5, WDR17, CACNA1C, SMAD2, LAMB1, SERINC4, SLC17A4, RACGAP1, NPDC1, PSMC1, NR6A1, NRG1, LRP1, CDYL2, MRPL28, PLXNA3, ADAM7, MAP1S, CSF2RB, TIAM2, ULK1, FAM135A, OR6C65, ZNF638, VCAN, PPP1R13B, WDR90, NOMO1, LRRC15, HCFC1, ASB17, EIF2AK1, DENND3, EPDR1, GSN, SI, PCDHGA3, SLC16A12, DTX3L, ADCY4, AACS, CEP162, PLXNA1, RASGRF1, NUP210L, SYT13, EVC, SEC24A, CDC5L, XRCC5, FAM110B, MLANA, MFSD8, ZEB2, CCDC25, RABGAP1L, SHOC1, PAN3, RAD17, DNAH9, CCDC158, TNFRSF21, CDC42, MTSS1, BANP, GDA, PYM1, DMBX1, PCBP3, GLA, IL12RB1, AKAP8, AGO1, VPS13B, OS9, LRP5, SSH2, DNAJC13, CHL1, NOP58, SLC30A3, DTHD1, RSBN1, KCNJ15, DPT, ASXL3, IWS1, ATP6V1B2, FZD8, DISP1, CUL4B, HEPACAM2, RXFP3, ITPRIPL1, TENM4, DEFB128, CCDC82, OR8B4, ACER1, IPO4, B3GAT3, GREB1L, PTCD1, ERLIN2, PKP4, TAS2R14, CDR2, CUX2, UNC5B, KRT13, ETV3L, JAKMIP2, KMT2D, CTNNB1, TOP2B, SMCHD1, DCHS2, RPS8, EP300, LAMA5, POLE, FRZB, CCAR1, PPIB, NEO1, CELF3, PRKAR2B, C7orf33, TJP2, KCNU1, IGSF22, ADAMTSL5, TARBP1, MYORG, RCC1, DENND2C, OBSCN, CCNL1, ADGRG6, ABRA, RAB11FIP4, DNAH5, TUBB6, INTS6, ECI1, DDB1, COQ3, VPS33B, MYO5A, SPRED2, SMTN, FAM111A, SLC16A13, KBTBD12, COQ8A, TANC2, GPR162, NAB1, FUT9, NOS1, ENKD1, CIPC, DDX60L, AP3B2, ALDH1A2, PFKM, PHF20, ITGA7, MYEF2, ADGRB2, LAMC1, MTMR3, SEPTIN4, ODF2, ALOX15B, CNOT1, NKD2, TRIB2, AHNAK, SELENOW, CALML6, SZRD1, SUGP2, CRLF3, DDX17, ARHGAP32, ZBTB7B, TCF12, GSE1, ZNF496, RFC4, NSD2, ZNF560, ZC3H6, ADGRE1, THADA, EDC4, SHTN1, ATP1B2, TEX14, UBTF, SPRY1, KAT5, TLCD2, WNK2, TPO, AIPL1, KRABD3, NEURL4, ZFHX4, SLC22A13, NTRK1, CYP21A2, GLYR1, PLA2R1, OFD1, FTSJ3, TRMT13, CD2, KCTD20, ALDH3A2, SMURF2, SLC1A5, RSPO1, PLD2, ANLN, CDH23, DHX58, CES4A, C3, FOXRED1, MYOF, SLC38A7, C1orf94, OXR1, B3GNT7, NIBAN3, CHD7, ZNF445, CMKLR2, ABCG1, GABRG3, SETD3, PTPN11, IKZF4, MINK1, PZP, TPD52L1, PTCH1, NKAPD1, TOMM40L, VSIG1, INPP5F, HSH2D, HSPA8, CFH, CHKA, ANGPT4, WAC, MKRN2, KLHDC4, OR14C36, SNX18, PPL, IFT140, NLRC5, HK2, RETSAT, EEPD1, PRDM6, PCDHA12, ADAMTS17, DSG2, PDPN, GLIPR1L2, RGL3, RPS6KB2, FYCO1, PAIP1, GTPBP1, TGIF1, SBNO1, CLIP3, TAB2, HTATSF1, NCOA3, HUWE1, LIG1, FIG4, KDM5B, ABL2, TTK, OAZ3, CDK13, RYR1, PRRG4, NEMF, TARS2, SLC5A2, GPRC5B, SCN1B, ABLIM3, LENG1, CACNA1A, MUC17, TSPOAP1, ADAMTS16, EFHD2, PTK7, ELMO2, SELENOI, ARID1A, MKRN3, SLC7A14, FAT4, AFAP1L2, CYP11A1, FCAR, BMP6, RYR3, CLUH, VPS4B, TMEM38B, MTOR, ITGAE, POLQ, DNM3, KCNA3, ZNF548, DMXL2, MDN1, HNRNPF, MROH2B, CPD, COL4A3, ANO3, NUB1, OSBP, BOD1L1, IGF2R, PPFIA2, MED20, HELZ, UBE2B, ANKRD11, WDR5, CCR2, FARSB, CTR9, SCNN1D, LAMB2, SNTB2, PELO, NSD1, DGKD, SLAMF6, ZNFX1, CA7, NCALD, DNAH6, IARS2, FOXI1, SLC5A6, RNPEPL1, UBR4, GNPAT, NEURL2, QNG1, MYO6, NKTR, LRRFIP1, SMNDC1, NFE2L3, TTC7A, PTPRB
Column: NIHMS845776-supplement-5.xlsx-Congenital_Heart_Disease-GENE_NAME

Genes (609): INPP5E, SPEG, USP7, TBXA2R, ALCAM, EIF4ENIF1, OIP5, TLR3, ASH1L, SCRN1, MUC5B, CEP290, KIAA1755, EFTUD2, FARSA, GIMAP8, CA10, GEMIN5, TTC28, CD96, SLC6A17, PARM1, SGSM2, UBE2C, GDAP2, LPAR3, AK9, TBC1D4, SH3TC2, ADCY7, TSPYL2, XKR9, GLB1, SERPINB8, SMAD7, SDHAF3, CDCA7, ZNF326, SMYD4, ZNF407, DNAH9, MYH9, KLHL17, PIK3R3, MYO15A, DPEP2, ADAMTS1, PHC2, ADGRL2, PDZD2, EPB41, INPP4A, COX4I1, FUBP1, TNRC18, GLI2, TMEM219, COL6A2, DDB2, MASP2, ZNF445, CLEC16A, PRRC2A, GTPBP3, MARK4, SYNE1, SAFB2, CABIN1, DAGLB, HTR2A, DIP2C, XPO7, ZNF426, MED29, SMDT1, SHKBP1, LLGL2, DLL4, STT3B, TSHZ2, IGSF10, KRT20, SLC9D1, UACA, KIF6, MAP3K1, TDRKH, ALDH16A1, NOS2, SAMTOR, SLC7A6, METTL14, CHRNG, ZNF133, DEPDC4, PRELID3B, HUWE1, AKTIP, TTK, DCST1, PHLDB1, MUC6, ANKRD50, PAX5, ANKRD66, FAT4, SLC5A7, CLPX, RAD54L2, MOV10, VIRMA, FADS2, PIP4K2C, DLG1, DMD, ZBTB45, TMEM201, STARD13, HAUS6, LENG1, PCDH10, SORBS2, YWHAZ, ALDH1L1, ZFR, SHOX2, SPAG9, MYOF, CUL4A, APOL5, DNAH1, HIVEP3, USP38, JCAD, SULT1B1, ARSL, ADAMTS3, WDR64, TAS2R3, SLC68A1, MYOZ2, CNTN3, TTC4, PSAPL1, NIPAL3, PTPRG, DICER1, RPGRIP1, KIF14, USF3, CD14, PWWP3B, SEC31A, PCNT, DGKZ, SLC13A1, LIPK, TSPOAP1, PHF7, NLRC5, NALCN, ACCSL, FN1, LIAT1, DPM1, PUF60, PLXNA1, NCOR2, SLC13A4, CHSY1, CAPN9, CIC, CDIP1, ABCA13, NUP210, GNB2, LRP4, GIT1, AHDC1, FSD1L, LSM3, ACO1, HTT, EPHB3, NXF3, KIAA0319L, PTPN3, FAM20A, MYH11, PRUNE2, TCP11L2, RUNDC3B, UBE2O, ERF, EXOC2, SON, PSMD2, KCTD6, TNFAIP1, SPTBN5, OLFM2, TAF1C, PCDHGA11, SRCIN1, RHBDF1, WARS1, PEX1, FBXO31, YAE1, CRYBG3, IKBIP, BRSK1, BCAT1, SPDYC, EGFL7, ANAPC5, EXD3, CLNS1A, SLC25A23, ARRDC1, ADGRE1, DBN1, KRT25, YARS1, MPG, TLK1, MUC17, WNK4, STAC2, GLI3, PEG3, AKAP9, KCNH5, CTTNBP2, ARFGEF3, NR0B2, LINGO2, BAIAP2, PLEKHA6, ARHGEF11, ARID2, GXYLT1, UFL1, PCNX3, RP1, PSPC1, INO80, CBX8, SH3PXD2B, ACTA2, TANC1, BNIP5, YTHDC1, TSPEAR, RIMS1, USF2, MRC2, CTNNA2, CEP164, ACSM2B, GNPTG, TRPM1, ACKR2, EXTL1, TFG, SPATA2L, ASXL1, ITSN1, PI15, EPC1, TM9SF3, ZEB1, CHMP2A, TRHR, RYR2, TSKS, PAQR8, PRRC2C, TMEM87B, LUZP1, GRID2, CAPZA1, NUP42, DNAJC6, EARS2, BCAR3, ZC3H6, GRIN2A, PAQR9, SND1, DENND6B, DNAH3, CD9, DORIP1, ZNF532, FOXRED1, CCT8L2, TNKS, SCN2A, ARSI, DUSP15, AGAP2, KIF13B, TRIM33, SOAT1, ALAS1, DNASE1L2, MYO18A, PTPRF, TECTA, CAPN15, DNAH6, RYR3, RPL5, RELN, ALDH1L2, COG7, ESCO2, PTPRJ, NFASC, JARID2, POGZ, TBC1D10B, KIF26B, SHROOM1, AMZ1, ZDHHC5, DUOXA1, PPP1R13L, GNAS, MAML2, NUP188, TAF13, TANC2, RGL2, TONSL, IER2, PLEKHG7, ABL1, PYCARD, TP53I13, PMFBP1, ANKRD22, CTSL, SPOUT1, MKI67, CES4A, ZMYND11, STK38L, ADAMTS6, PDE3B, HEATR5B, MAGT1, TMCO5A, HPS3, ERBB2, GFOD1, TAF9, MYH7B, FPR2, POMT1, KLHDC1, ADAMTS10, SLC7A5, MAMDC4, KIF3A, BAIAP3, EPB41L1, IQSEC3, VPS13C, PRSS38, EMC1, VIT, ATXN2L, TRH, ZNF607, PDE4DIP, KRT15, ALMS1, CD163L1, KIF18A, XKR6, COL15A1, HSP90AA1, ARID1B, COL16A1, CCDC136, DLG2, SACK1C, DVL1, CHMP4C, LAMA4, LIMD1, DSCAM, ALDH5A1, EPHA2, KXD1, BTNL2, MAPK8, HSPA8, TGM2, H4C9, KCNH6, ZNF77, IL36B, GBA1, ZP4, FBXL18, ZNF410, URB1, ACTN1, ANK1, MIF, ANKS1A, LPCAT1, H3C8, CR1L, KIF20B, MYBPHL, ZNF536, XPOT, WRN, SULF2, VCAN, ACSL4, RASSF5, ZNF551, TEX15, IFNAR2, ACTL7B, ARHGEF15, ESR2, INSRR, NRXN2, SSH2, TPR, DCHS2, CUL3, PSMB11, LHX6, ATG12, STK10, NUP37, JPH3, NAP1L2, NLRP1, CERK, SLC4A8, NME8, NYNRIN, EIF4G1, ARHGAP33, ZZZ3, SACK1H, RIF1, MAST1, GDPD5, FCGR3B, CSMD2, OBSCN, SAXO6, TNRC6C, NIPBL, EP300, ZC3H10, RANBP6, CDCA7L, WIZ, PCDHAC2, HAUS8, INTS6, SLC25A12, SYVN1, TDRD5, ATP2B2, FHIP2A, ANKRD11, NID1, DUOXA2, NCKIPSD, NOTCH1, EEF2K, PHF19, ASAP1, MTG2, PTCD1, FAM186B, LZTR1, KIF1A, ZNF518B, NSD1, TAAR8, FHIP2B, GXYLT2, DNAH12, ACKR1, DNAJA4, MRPL27, XIRP2, PTK2B, EVI5L, GNB5, ALOX15, CMPK2, COL27A1, CCDC30, POM121C, SQLE, MGME1, ARAP1, OR11A1, SNTA1, CHSY3, LONP1, LGALS3BP, PSAP, PIK3C2B, IGSF22, CLCN1, INCENP, CBFA2T2, KRT82, PBX1, SMTNL1, UNC13A, ANGPTL2, KMT2C, HAPLN2, VPS13A, SART3, CAPN5, FABP4, FBXO39, CELSR3, DCTN3, TSNAX, NHERF1, MYO18B, DCLK3, MAST4, TLR5, EML6, TINF2, MYADML2, KLHL20, NRXN1, CACNA1S, SHANK1, AP3D1, PIM1, PLXND1, EPPK1, EPYC, VDAC1, TLR7, NUMA1, DZIP3, PLEKHH1, SP2, PAPSS2, CLSPN, AKT1, CBR4, CD163, ESPN, CDH5, CCDC47, TTN, CNNM3, CLEC3A, ACSL5, UTRN, HACL2, PDCD11, SMARCC2, POLL, CUZD1, FN3KRP, AXL, ITPR1, NEB, BRPF1, ABHD12, AOX1, ZNF721, ITM2C, TBX5, NOS3, KCNQ5, GTF3C2, PTAFR, CTRC, CELSR1, ITM2B, KDSR, HTATSF1, ASTL, TFAP2D, RPUSD3, FBXL19, FKBPL, MAFB, NBEA, PEX16, NVL, THRAP3, TTPA, NR2E3, KRTAP10-3
Column: NIHMS845776-supplement-5.xlsx-Schizophrenia-GENE_NAME

Paper: PMC5496244 (part 2 of 2)
